Source: Rummagene, which extracts columns of genes from supplementary tables. Genes are given as human symbols even where the study used another organism, and not in the table's order.

Genes (1632): AAAS, AARS1, AASDHPPT, ABCB8, ABCC1, ABCC3, ABCC4, ABCD3, ABCE1, ABHD2, ABRAXAS1, ACBD3, ACLY, ACO1, ACP1, ACSL1, ACSL3, ACSL4, ACTB, ACTL6A, ACTN1, ACTR2, ACTR3, ACY1, ADAM15, ADGRE1, ADRM1, AFF1, AFF4, AFG2B, AGPAT2, AGPAT5, AHCTF1, AHCY, AHNAK, AHSA1, AIMP1, AKAP11, AKAP12, AKR1B1, ALCAM, ALDH3A2, ALDOA, ALDOC, ALG1, ALG8, AMACR, AMIGO2, AMOTL2, ANAPC1, ANAPC2, ANAPC5, ANAPC7, ANKH, ANKRD1, ANKRD13A, ANKRD13B, ANKRD13D, ANO10, ANO6, ANP32A, ANP32B, ANP32E, ANPEP, ANTXR1, ANTXR2, ANXA1, ANXA2, ANXA3, ANXA5, AP1B1, AP1G1, AP1M1, AP2B1, AP2M1, AP2S1, AP3B1, AP3S1, AP4B1, AP5B1, APEX2, API5, APMAP, APOL2, APPBP2, APPL1, APRT, ARCN1, ARF3, ARF4, ARF6, ARHGAP1, ARL14EP, ARL15, ARL2, ARL6IP4, ARL6IP5, ARL8A, ARL8B, ARMC6, ARMCX5, ARPC3, ASCC1, ASCC3, ASNS, ASXL2, ATF2, ATF7IP, ATG101, ATG12, ATL3, ATOX1, ATP10D, ATP13A1, ATP13A3, ATP1A1, ATP1B3, ATP2A2, ATP2B1, ATP2B4, ATP5F1B, ATP5MK, ATP6AP2, ATP6V0A2, ATP6V0D1, ATP6V1A, ATP6V1F, ATP6V1H, ATP8B1, ATR, ATXN10, ATXN2L, ATXN3, AUP1, AURKB, AXL, AZIN1, B4GALT1, BAG2, BAG5, BAG6, BANF1, BASP1, BAZ1A, BCAP31, BCAT1, BCORL1, BFAR, BIRC2, BIRC6, BNIP3L, BOP1, BPGM, BRAP, BRCC3, BRIP1, BSG, BTF3, BTN2A2, BUB3, BZW1, BZW2, C1GALT1C1, CAD, CALR, CANX, CAP1, CAPN1, CAPN2, CAPN5, CAPRIN1, CAPZA2, CARM1, CAST, CAV1, CAVIN1, CAVIN2, CAVIN3, CBX1, CBX3, CBX5, CBX6, CCAR1, CCDC14, CCDC47, CCDC50, CCDC71L, CCND1, CCNF, CCPG1, CCT2, CCT3, CCT4, CCT5, CCT6A, CCT7, CCT8, CD151, CD44, CD46, CD63, CD9, CDC123, CDC23, CDC27, CDC34, CDC37, CDC42, CDH2, CDIP1, CDIPT, CDK1, CDK17, CDK2, CDK4, CDK5RAP1, CDK9, CDKN1A, CENPF, CEP131, CEP20, CEP250, CERS2, CETN2, CFAP36, CFL1, CHAF1B, CHIC2, CHPF2, CHRAC1, CHRNA5, CHRNA9, CHTOP, CIB1, CIP2A, CKAP4, CKB, CLCN7, CLDN1, CLDN11, CLIC4, CLINT1, CLIP2, CLPTM1, CLPTM1L, CLTA, CLTC, CLUH, CMPK1, CNNM2, CNOT8, CNP, COA1, COMMD4, COMMD9, COPA, COPB1, COPE, COPG1, COPS6, COPZ1, COQ2, COX11, COX7A2, COXFA4, CPNE1, CPNE3, CPNE8, CPSF2, CPSF6, CPT1A, CREB1, CRTAP, CSDE1, CSE1L, CSNK1A1, CSNK2A1, CST1, CSTB, CSTF2, CTNNA1, CTNNB1, CTNND1, CTSD, CTTNBP2NL, CUEDC2, CUL2, CUL3, CUL4B, CYB5A, CYB5B, CYB5R3, CYFIP1, CYP51A1, CYRIB, DAD1, DAG1, DAGLB, DAPK3, DCAKD, DCBLD2, DCTN2, DCTPP1, DCUN1D1, DDB1, DDI2, DDIT4, DDOST, DDX19A, DDX24, DDX39B, DDX3X, DDX5, DDX60, DDX60L, DEGS1, DES, DESI1, DESI2, DGKA, DHCR24, DHCR7, DHFR, DHRS4, DHRS7, DHRS9, DHX32, DHX35, DHX40, DHX9, DIAPH1, DKC1, DLG1, DNAAF5, DNAJA1, DNAJA4, DNAJB1, DNAJB2, DNAJB6, DNAJC10, DNM2, DNMBP, DNMT1, DOCK4, DPF2, DPH1, DPM1, DPP9, DPY19L1, DRAP1, DRG1, DSTN, DUSP1, DUT, DVL2, DYNC1H1, DYNLRB1, E2F4, E2F6, EBNA1BP2, ECE1, ECI2, ECSCR, ECT2, EEA1, EEF1A1, EEF1D, EEF1E1, EEF1G, EEF2, EEF2K, EFHD2, EFTUD2, EGFR, EHD1, EHD4, EHMT1, EI24, EID1, EIF1, EIF1AX, EIF2S1, EIF2S2, EIF2S3, EIF3A, EIF3E, EIF3F, EIF3G, EIF3M, EIF4A1, EIF4B, EIF4H, EIF5A, EIF6, ELAVL1, ELOC, ELP2, ELP6, EMC1, EMC3, EMC4, EMC7, EMD, EML3, ENO1, EPB41L2, EPHA2, EPN1, EPN2, EPS15, EPS15L1, ERBIN, ERCC2, ERG28, ERGIC1, ERGIC2, ERGIC3, ERH, ESAM, ESYT1, ETF1, ETFA, ETNK1, EVI2B, EWSR1, EXOC4, EZR, FADS1, FADS2, FADS3, FAF1, FAF2, FAM199X, FAM234A, FAM50A, FANCA, FANCD2, FANCI, FAR1, FARSA, FARSB, FAS, FASN, FASTKD2, FAT4, FAU, FBL, FBXO22, FBXO3, FBXO7, FBXW5, FDPS, FEN1, FIS1, FKBP4, FLII, FLNA, FLNB, FLOT2, FMNL3, FOCAD, FRMD6, FRMD8, FTSJ1, FUBP1, FUNDC1, FXR1, FXYD5, G3BP1, G6PD, GAA, GADD45A, GALE, GANAB, GAPDH, GART, GBE1, GBF1, GCN1, GDI2, GET3, GFM1, GFPT1, GFPT2, GGCX, GGH, GINM1, GINS1, GINS3, GIPC1, GJA1, GLA, GLE1, GMFB, GMPPA, GNA11, GNA13, GNAI1, GNAI3, GNAS, GNB2, GNG12, GNPDA1, GOLGA7, GOLT1B, GOSR1, GPR108, GPRC5A, GRB2, GSS, GSTO1, GTF3C1, GYG1, GYS1, H1-0, H1-2, H1-3, H1-4, H1-5, H2AX, H2BC17, H2BC26, H2BC5, H3C4, H4C2, HACD3, HACL1, HARS1, HAT1, HBS1L, HDAC1, HDAC2, HDGF, HDGFL3, HDLBP, HEATR1, HECTD1, HECW2, HERC1, HERC2, HERC3, HERC4, HGS, HHIP, HIF1A, HINT1, HIVEP1, HIVEP2, HK1, HK2, HLA-A, HLA-B, HLA-C, HLA-E, HM13, HMG20B, HMGA1, HMGB1, HMGB2, HMGCR, HMGN1, HMGN2, HMOX1, HNRNPA1, HNRNPA2B1, HNRNPA3, HNRNPAB, HNRNPC, HNRNPD, HNRNPDL, HNRNPF, HNRNPH1, HNRNPK, HNRNPM, HNRNPR, HNRNPU, HNRNPUL2, HPRT1, HPS6, HSD17B12, HSDL1, HSP90AA1, HSP90AB1, HSP90B1, HSPA4, HSPA5, HSPA6, HSPA8, HSPB1, HSPD1, HSPE1, HSPH1, HTATIP2, HTATSF1, HTRA2, HTT, HUWE1, HYAL2, HYI, IARS1, ID1, IDE, IFIT2, IFITM3, IFT56, IGF2BP1, IGF2BP2, IGF2BP3, IK, IKBIP, IKBKG, IL13RA1, IL7R, ILF2, ILF3, IMPDH1, IMPDH2, INTS11, INTS12, INTS7, IPO11, IPO5, IQGAP1, IQGAP3, IREB2, ISG15, ISG20, ITCH, ITGA2, ITGA5, ITGA6, ITGAV, ITGB1, ITGB3, ITGB4, ITM2B, ITM2C, ITPRID2, ITPRIP, JAG1, JAK1, JAM3, JOSD1, KCTD10, KCTD3, KDM1A, KEAP1, KHDRBS1, KHSRP, KIF11, KIF20A, KIF23, KIN, KIRREL1, KLF6, KLHL9, KNTC1, KPNA2, KPNA3, KPNB1, KRAS, KRT18, KTN1, KYNU, L3HYPDH, LAMA5, LAMB1, LAMB3, LAMTOR1, LARP1, LARP4, LARS1, LAS1L, LASP1, LDHA, LDHB, LEMD3, LEO1, LGALS1, LGALS8, LIN7C, LMF2, LMNA, LMNB1, LMNB2, LPCAT1, LPCAT2, LPCAT4, LRR1, LRRC59, LRRC8A, LRSAM1, LTA4H, MACF1, MACROH2A1, MACROH2A2, MAEA, MAFF, MAGEA1, MAGEA12, MAGEA2B, MAGEA6, MAGED1, MAGEF1, MAGOHB, MAIP1, MAN2A1, MAN2C1, MAP2K2, MAP3K14, MAP3K6, MAPRE2, MARCHF6, MARS1, MAT2A, MATR3, MCAM, MCM3, MCM4, MCM7, MCMBP, MDM2, MDN1, MED10, MED23, MERTK, MEST, MET, MFN1, MFN2, MFSD1, MGA, MIB1, MIX23, MLLT11, MOAP1, MOCS3, MORF4L1, MORF4L2, MOV10, MPDU1, MPP2, MPRIP, MPZL1, MRFAP1, MROH1, MRPL13, MRPL37, MRPL50, MRPS2, MRPS9, MSH6, MSMO1, MSN, MTA2, MTAP, MTCH1, MTCL2, MTDH, MTM1, MTX1, MVP, MYC, MYCT1, MYD88, MYH9, MYL12B, MYL6, MYO1B, MYO1D, MYO6, MYOF, N4BP1, NAA15, NAA20, NAA50, NACA, NAE1, NAP1L1, NAP1L2, NAP1L4, NARS1, NASP, NCAPD2, NCAPG, NCAPG2, NCDN, NCEH1, NCKAP1, NCLN, NCOA4, NDFIP1, NDUFA1, NDUFA8, NDUFA9, NDUFB10, NDUFB6, NDUFC2, NEDD4, NEDD4L, NEDD8, NF2, NFE2L1, NFKB1, NFKBIA, NFYC, NGLY1, NHERF1, NHERF2, NIBAN2, NOC2L, NOL11, NOL7, NOMO1, NONO, NOP56, NOTCH1, NOVA2, NPC1, NPEPL1, NPEPPS, NPLOC4, NPM1, NQO1, NRAS, NRP1, NSD2, NSFL1C, NSMCE4A, NT5C2, NUB1, NUCKS1, NUCLEOLIN, NUDT21, NUDT5, NUP107, NUP133, NUP153, NUP155, NUP160, NUP188, NUP205, NUP37, NUP50, NUP54, NUP58, NUP85, NUP93, NUP98, NUS1, NUTF2, OAT, ODF2, OFD1, OGA, OGFR, OGT, OLA1, OPTN, ORC4, OS9, OSBPL10, OSER1, OSGEP, OSMR, OTUB1, OTUD5, OTUD7B, OTULIN, P4HB, PABPC1, PABPC4, PACSIN3, PAICS, PALM2AKAP2, PAM, PAPPA, PAPSS2, PARP1, PARVA, PBK, PCBP1, PCDH1, PCGF5, PCID2, PCM1, PCNA, PCNX3, PCNX4, PDAP1, PDCD6IP, PDIA4, PDIA6, PDRG1, PDS5A, PECAM1, PEDS1, PEG10, PET100, PEX19, PEX3, PFDN1, PFDN2, PFDN6, PFKFB3, PFKM, PFN1, PGAM1, PGAP1, PGD, PGK1, PGRMC2, PHB1, PHB2, PHGDH, PHIP, PHPT1, PI4KA, PICALM, PIEZO1, PIEZO2, PIGG, PIGK, PIGO, PIGU, PIGV, PIM3, PIP5K1A, PITPNB, PKM, PKN2, PKN3, PLA2G4A, PLAA, PLAAT4, PLBD2, PLCB4, PLCG1, PLCXD1, PLD2, PLD3, PLEC, PLEK2, PLEKHA1, PLEKHG4, PLK2, PLOD2, PLOD3, PLPP3, PLS3, PLXNA2, PLXND1, PM20D2, PMAIP1, PML, PMPCA, PMVK, PNMA1, PNMA2, PNP, PNPLA2, PNPLA6, PODXL, PODXL2, POLD1, POLD2, POLE3, POLR1A, POLR2A, POLR2B, POLR2G, POLR2H, POLR3A, PPIA, PPIB, PPID, PPIL4, PPM1G, PPP1CA, PPP1CB, PPP1CC, PPP1R7, PPP2CA, PPP2CB, PPP2R1A, PPP2R3C, PPP2R5C, PPP3CA, PPP3R1, PPP6C, PRAF2, PRAME, PRDX1, PRDX2, PRDX5, PRDX6, PRKAG1, PRKAR1A, PRKCH, PRKDC, PRMT1, PRMT5, PRPF19, PRPF8, PRPSAP1, PSAP, PSAT1, PSIP1, PSMA1, PSMA2, PSMA3, PSMA4, PSMA5, PSMA6, PSMA7, PSMB1, PSMB2, PSMB3, PSMB4, PSMB5, PSMB6, PSMB7, PSMC1, PSMC2, PSMC3, PSMC4, PSMC5, PSMC6, PSMD1, PSMD10, PSMD11, PSMD12, PSMD14, PSMD2, PSMD4, PSMD6, PSMD7, PSMD8, PSME1, PSME2, PSME3, PSMF1, PSTPIP2, PTAR1, PTBP1, PTCHD4, PTGES3, PTGS2, PTMA, PTMS, PTOV1, PTPN23, PTPRF, PTRH2, PTTG1, PTTG1IP, PYGB, PYGL, PYROXD1, QKI, QSOX1, R3HCC1L, RAB10, RAB11B, RAB11FIP5, RAB1A, RAB1B, RAB22A, RAB2A, RAB3B, RAB3GAP2, RAB7A, RAB8A, RABAC1, RABEP2, RABGEF1, RABGGTB, RAC2, RAC3, RACGAP1, RACK1, RAD23A, RAD23B, RALA, RALB, RALY, RAN, RANBP2, RAP1B, RAP2A, RAP2B, RARS1, RASSF1, RBBP4, RBBP7, RBCK1, RBM39, RCC2, RDH11, RDX, REEP4, REEP5, RELN, RER1, REXO2, RFC5, RFT1, RGPD3, RHBDD2, RHOBTB3, RHOJ, RICTOR, RIN2, RINT1, RIOK2, RIOK3, RNASEH2A, RNASEH2C, RNF114, RNF145, RNF167, RNF170, RNF216, RNF220, RNF25, RNF6, RNH1, RPL10, RPL10A, RPL11, RPL12, RPL13A, RPL14, RPL15, RPL18, RPL19, RPL23, RPL23A, RPL24, RPL26, RPL27, RPL28, RPL29, RPL3, RPL30, RPL34, RPL35, RPL35A, RPL38, RPL4, RPL5, RPL6, RPL7, RPL7A, RPL8, RPLP0, RPLP1, RPLP2, RPN1, RPN2, RPS10, RPS11, RPS12, RPS13, RPS15, RPS15A, RPS16, RPS18, RPS19, RPS2, RPS20, RPS21, RPS23, RPS25, RPS26, RPS27, RPS27A, RPS27L, RPS3, RPS3A, RPS4X, RPS5, RPS6, RPS7, RPS8, RPS9, RRAGA, RRAS2, RRM1, RRM2, RSL24D1, RSPRY1, RTN3, RTRAF, RUVBL2, RWDD1, RXRB, S100A10, S100A11, S100A13, S100A2, S100A6, SAAL1, SACK1D, SAE1, SAMM50, SAP18, SAR1A, SARAF, SARNP, SCAF11, SCAMP1, SCAMP3, SCAND1, SCARB1, SCCPDH, SCD, SCD5, SDC4, SDCBP, SDF4, SDHAF2, SDSL, SEC11A, SEC14L1, SEC22B, SEC23A, SEC23IP, SEC24A, SEC24C, SEC31A, SEC61A1, SEC63, SELENOS, SEPTIN10, SEPTIN11, SEPTIN2, SEPTIN7, SERBP1, SERINC1, SERPINE1, SET, SETX, SF1, SF3A1, SF3B1, SF3B2, SF3B3, SF3B6, SFPQ, SGMS2, SGPL1, SGTA, SH3BGRL3, SH3BP5, SH3GLB1, SH3GLB2, SHCBP1, SHMT2, SKIC3, SKP1, SLC12A2, SLC12A7, SLC12A9, SLC16A1, SLC16A3, SLC16A7, SLC19A1, SLC1A5, SLC20A1, SLC25A24, SLC25A4, SLC25A5, SLC25A6, SLC26A2, SLC29A1, SLC29A2, SLC2A1, SLC2A3, SLC30A1, SLC33A1, SLC35A2, SLC35B2, SLC35F2, SLC35H1, SLC38A1, SLC38A2, SLC39A10, SLC39A14, SLC3A2, SLC41A3, SLC43A3, SLC44A1, SLC4A2, SLC4A8, SLC52A2, SLC5A3, SLC5A6, SLC67A1, SLC6A15, SLC6A6, SLC6A8, SLC7A11, SLC7A2, SLC7A5, SLC9B2, SLCO4A1, SLK, SMAGP, SMARCA4, SMC1A, SMC3, SMC4, SMIM14, SMPD4, SMTN, SNAP23, SNAPC1, SNRNP200, SNRNP70, SNRPB2, SNX5, SNX6, SNX9, SOD1, SP140L, SPAG5, SPART, SPATS2L, SPCS1, SPCS2, SPCS3, SPECC1, SPRTN, SPTBN1, SQLE, SQSTM1, SREBF1, SRGAP2, SRM, SRP14, SRP54, SRP9, SRPRB, SRRT, SRSF1, SRSF2, SRSF9, SSB, SSR1, SSR3, SSR4, ST13, STAM, STAM2, STAT1, STEAP1, STEAP2, STEAP3, STIP1, STK26, STK3, STMN1, STOM, STT3A, STT3B, STX18, STX4, STX5, STXBP3, SUGT1, SUMO1, SUMO2, SUMO3, SUPT16H, SUPT4H1, SUPT6H, SYNCRIP, SYNJ2, SYNPO, SYPL1, SYS1, TACSTD2, TAF15, TAF6L, TALDO1, TARS1, TAX1BP1, TBC1D2, TBCB, TBCD, TBK1, TCAF1, TCEAL4, TCEAL9, TCP1, TDP2, TECR, TELO2, TFG, TFRC, TGFBR1, TGM2, THADA, THBS1, THOC3, TIE1, TIMM50, TIMM8B, TK1, TKT, TM9SF4, TMBIM6, TMCO1, TMED10, TMED5, TMED9, TMEM135, TMEM165, TMEM184C, TMEM230, TMEM237, TMEM245, TMEM39A, TMEM41B, TMEM43, TMEM59, TMEM94, TMPO, TMSB10, TMSB4X, TMTC3, TMUB1, TMX2, TMX4, TNFRSF10B, TNFRSF12A, TNFRSF1A, TNIP1, TNK2, TNKS, TNKS2, TNPO3, TOLLIP, TOM1, TOM1L1, TOM1L2, TOMM20, TOMM34, TOMM70, TOP1, TOP2A, TOP2B, TOPORS, TOR1A, TOR3A, TOR4A, TP53, TPCN1, TPD52, TPD52L2, TPI1, TPM1, TPM3, TPM4, TPR, TRA2B, TRAF3, TRAF7, TRAPPC3, TRAPPC4, TRIM16, TRIM22, TRIM25, TRIM28, TRIM32, TRIM44, TRIM47, TRIM5, TRIP12, TRIP13, TRMT11, TRMT112, TRMU, TRPC4AP, TSC2, TSC22D1, TSPYL1, TSPYL2, TTC21B, TTC7A, TTC8, TTI1, TTYH3, TUBA1B, TUBA4A, TUBB, TUBB4B, TUBG1, TUFM, TXNDC17, TXNL1, TXNRD1, TYMS, U2AF2, U2SURP, UACA, UAP1, UBA1, UBA52, UBA6, UBAC1, UBAP1, UBAP2L, UBASH3B, UBE2A, UBE2B, UBE2C, UBE2D2, UBE2D3, UBE2G1, UBE2H, UBE2I, UBE2J2, UBE2K, UBE2L3, UBE2N, UBE2O, UBE2R2, UBE2S, UBE2T, UBE3A, UBE3C, UBE4A, UBE4B, UBFD1, UBIAD1, UBL4A, UBL7, UBQLN1, UBQLN2, UBR2, UBR4, UBR5, UBTD1, UBXN1, UBXN7, UCHL1, UCHL5, UCK2, UFD1, UHRF1, UIMC1, UPF1, URB1, USP11, USP13, USP14, USP19, USP22, USP24, USP25, USP28, USP4, USP48, USP5, USP7, USP9X, UTP15, UTP4, UTP6, UXT, VAC14, VAMP3, VAMP7, VAPB, VAT1, VCL, VCP, VDAC1, VDAC2, VDAC3, VIM, VPS13C, VPS45, VPS51, VRK2, VTI1B, WASHC4, WASHC5, WDFY3, WDR1, WDR33, WDR44, WDR6, WDR75, WFS1, WIPI2, WLS, WRNIP1, WSB1, XPC, XPO1, XPO5, XRCC5, XRCC6, XRN1, XRN2, YBX1, YBX3, YTHDF2, YWHAB, YWHAE, YWHAQ, YWHAZ, ZBTB33, ZC3H15, ZDHHC2, ZER1, ZFAND2A, ZFYVE16, ZFYVE27, ZMIZ1, ZMPSTE24, ZMYM3, ZNF407, ZNF451, ZPR1, ZSWIM6, ZUP1, ZWINT, ZZEF1
Column: 41418_2024_1398_MOESM3_ESM.xlsx-WT_DMSO_vs_BTZ_Ubiquitome-PG_Genes

Paper: PMC11893739 (part 2 of 2)
